Gene lists read by software from the paper's tables and supplementary files (Rummagene). Names were converted to human gene symbols, whatever the organism studied; row order is not kept.

Genes (5): C3, NFKB1, CFB, CD200R1, TNF
Column: 12974_2014_221_MOESM3_ESM.docx-0-Gene

Paper: PMC4305240
